Paper: PMC10824914
Source: Rummagene, which extracts columns of genes from supplementary tables. Genes are given as human symbols even where the study used another organism, and not in the table's order.

Column: DataSheet4.xlsx-result-Target_Name
Genes (5): CHPF2, COLGALT2, PYGL, GALNT13, EXT2

Column: DataSheet4.xlsx-Sheet6-Target_Name
Genes (8): GALNT13, PLA2G2C, PYGL, COLGALT2, TNF, IL1A, CHPF2, CHMP4B
